Paper: PMC8335813
Source: Rummagene, which extracts columns of genes from supplementary tables. Genes are given as human symbols even where the study used another organism, and not in the table's order.

Column: CAM4-10-5256.nxml--Gene
Caption: After examining the RNA concentration and purity using a NanoDrop spectrophotometer (Thermo Scientific, USA), **1**  Primers used for qRT‐PCRCD80CD86CD163CD206Arg−1CCL18IL−10HHLA2GAPDH
Genes (7): CCL18, HHLA2, CD86, CD80, CD163, MRC1, GAPDH
